Gene lists read by software from the paper's tables and supplementary files (Rummagene). Names were converted to human gene symbols, whatever the organism studied; row order is not kept.

Genes (742): CCR6, RPS6KA1, ETV1, TTN, PHLPP1, REV1, ARHGEF3, CYB5A, YWHAZ, SETDB1, DDR1, WEE1, BMP4, ANXA2, STK4, NFKBIB, RAB40C, HOXC8, NPAS3, MXD1, CYP2J2, PPARGC1A, FOSL1, E2F2, PPARA, HBP1, COL4A1, VEZT, DCBLD2, NOTCH2, IGF2BP2, MCC, IRS2, MYCN, MTAP, LRRC32, IGF2, MYH4, HDAC1, GALNT7, SOX5, ARG2, CREB1, MLH1, CBX3, NOTCH3, PER1, L1CAM, PTPN7, KPNA2, EDNRA, PDGFRA, SCNN1A, PROS1, MAPK1, OIP5, CIT, DOCK1, BDNF, RHOB, COL1A2, OLFM4, TIMP3, SLC7A5, HOXD10, SFRP2, ARID1A, SAPCD2, MAP3K7, ABCA1, IKZF2, CYP2C9, TBC1D2, UBE2I, DAXX, DFFA, RARB, ALK, SMAD7, ROCK1, SLC7A6, PHB1, SOCS6, CBX4, MAP3K11, CDKN1B, PAX6, KL, ERN1, MAGEA3, TCL1A, HOXA5, MYB, ZEB2, PGRMC1, PLK2, APAF1, ITGB8, MMP7, NUMB, AKT2, KLHL11, CLDN1, FOXC1, EGFR, MIF, IRAK3, EID1, NKIRAS2, SRF, E2F3, ARHGAP32, RUNX2, HDAC11, TF, PDGFRB, FLI1, MEOX2, E2F5, PDIA3, CDK2, TLR4, UHRF1, DOCK3, BRAF, HK2, RND3, CCNE1, CAPRIN1, SEMA7A, KLF5, TBXA2R, SMURF1, PDLIM7, DMD, ELN, WNT10B, CDH1, BCL9, NPEPL1, SNAI1, ARTN, FASLG, CCR7, CACNA1C, COL3A1, MERTK, CCND3, KLF12, CSF1R, KIT, IGF1R, RHOA, SOX4, FOXO1, GATA4, MSN, PITPNC1, MAN1B1, CIP2A, AGTR1, PSAP, FSCN1, SMN1, LPAR1, TDG, STMN1, EPAS1, FGF9, CCNG1, CRKL, BCL2, ISCU, CASP8, COPS8, HSF2, HMGB1, GSS, MAP3K8, SPARC, KAT2B, BCL11A, SMAD3, FASN, PRDM1, TRAF6, SENP1, FUT2, E2F1, MYH9, RHOC, VDAC1, HOXB8, CAV2, TLR2, LIPA, CD44, NOTCH4, PDK1, DDX6, NR5A2, IRF2, CCL5, MTDH, ARL2, INPP5D, CTNND1, ATF6, ARHGAP5, MYH1, LCN2, KITLG, RAB5A, RNF2, FBXO31, CD40LG, NAA10, ERG, CCNA2, MACC1, SMARCA4, PRAP1, CPNE3, PIGF, MT2A, ZYX, HIF1A, ITGA5, GFRA3, AXL, DKK1, DNMT3A, CKAP5, TUT4, CDC34, VEGFC, MAZ, HMOX1, MAP7, STAT3, ROR1, SLC7A1, ABCB9, EPHA2, APC, ITGB3, TNFSF13, RICTOR, VHL, CEBPB, MEIS1, PRKG1, PAX3, SWAP70, GDAP1, POU4F2, TOX, PIN1, DNMT1, RAD51, RAC1, BACE1, CTDSPL, ABL2, HGF, EWSR1, TRPC5, SERPINI1, IMPDH1, TCF7, ESR1, FADD, ADAM9, KLF15, KREMEN2, HSPA5, VDR, LRRFIP1, TRIM68, SERPINB5, IKBKE, RPS6KA5, NFIA, KDM4A, ZNRD2, LDHB, ROCK2, MAP3K4, LRP1, VEGFA, RTKN, PPARG, LPL, TP53INP1, ZFPM1, TGFBR2, PREX2, MYO10, IGFBP2, S1PR1, YES1, NRP1, CCND2, TM4SF1, BCL6, ETS1, PIK3R2, DLL1, PKM, BMPR2, TET3, NFKBIA, CDH11, RFX6, CEMIP2, MET, KDR, PODXL, ROBO1, RBL2, SMO, SNCG, FUT4, AKT1, MUC1, TGFBR1, DDAH1, JAG1, FOXO3, FZD4, LRP5, BBC3, HTATIP2, SLC11A2, PLK1, PDCD4, MAT2B, ADD3, NFIB, MXI1, ANKRD46, HS3ST2, JUN, NR1H4, TERT, ADGRA2, SEL1L, RNASEL, DLL4, GRB2, SMAD2, MAP2K4, BAK1, SNX6, PRDM4, ATG16L1, CASP2, USP9X, BAG1, CYP1B1, MTA1, CYP19A1, RASA1, CTHRC1, SP7, MAPK14, PPM1D, SRCIN1, GJA1, SERPINH1, NR1H3, GPRC5A, MMP13, YWHAG, BCLAF1, AMACR, SREBF2, ARID3A, LIMK1, TRIM33, SERPINB9, MAGEA6, USP4, MAT2A, MSH2, SPRED1, PAK4, FN1, MAP4K4, SPI1, NAIP, RDX, TWF2, RPS6KB1, CBFB, CRISP2, ADAM17, NF2, KEAP1, LIN28A, BMAL1, SGPL1, WNT2, FKBP5, LRP6, TOP1, SPRY2, PTPA, NCSTN, EIF4E, PTPN23, APP, PRKCE, CDK4, ST14, NOD2, RASGRP1, SP1, HOXB7, PUM1, TUBB3, P2RX7, ATF1, ZBTB10, ZNF652, GALNT10, LAMC2, MYLK, IL6, SKP2, USF2, ID4, CDKN1A, BMP2, RMND5A, BCL2L11, PIAS3, CCN2, CHUK, KDM3A, HMGA2, NKD1, CLOCK, MAPK9, ZBTB7A, HMGB2, CRK, SIRT1, GAS1, XIAP, MTSS1, NOTCH1, EGR2, PIK3CA, MYC, PSIP1, MEF2C, SOX2, HIPK1, TEK, ANP32A, HOXA1, HMGA1, PTGS2, CREG1, AKT3, IFNG, YAP1, FOXO4, TP53, BNIP3, WNT1, SOCS1, SOX6, SMAD1, SOX9, KLF4, CHEK1, RECK, LDLR, DUSP4, CDKN2A, PPP2CB, CAT, IKBKB, MSH6, TUSC2, TNFAIP3, TCEAL1, JAK2, EYA4, EPHA4, BIRC5, HDGF, ANXA1, PPP1CA, MECP2, NEDD9, PKD2, BECN1, BRCA1, TAB2, ABCB1, MMP9, RUNX3, SMAD5, ADAM12, DKK3, NFKB1, DICER1, EGFL7, CXCL8, AQP4, CASP3, CD82, HIVEP2, FANCG, UHRF2, PLAU, NCOA3, CYLD, MN1, TPD52, MYH2, CCND1, COL4A2, MAX, MAP3K9, FSTL1, CRIM1, ERBB3, DNM1L, EZR, CCL8, BCL2L1, CXCR4, NF1, ZEB1, SETD2, TIAM1, SREBF1, IRS1, SOCS4, PRKRA, SEMA6A, CASP7, STAT1, IL12A, LDHA, TP63, CDK2AP1, LIN28B, CYP2C19, MAGEA12, JPT1, STAT4, SMARCA2, SOCS5, PIK3CG, AGO1, FGFR3, CD69, EYA2, ILK, MT-CO2, BANP, NRAS, TET2, IL6R, USP25, FZD3, DUSP2, CDC25A, ATM, HOXA10, AKAP12, CARD10, PTPN13, SNAI2, HNF1A, IRAK1, PBX3, FLT1, FOXJ2, SET, CCNT1, BCL2L2, ITGA6, EP300, GSK3B, UBE2C, SRC, ELAVL1, HNRNPA2B1, MSH3, ZHX1, INSR, DUSP6, PTBP1, FGF2, IGF1, ZNF217, MMP2, CDS2, MAGEA2, HBEGF, VIM, EIF4A2, ATG12, HOXA9, WNK1, SRGAP1, MTHFD1, SATB2, TNF, MAPK8, PARP1, SMAD4, PIK3R1, FZD7, PPP2R5E, IKZF3, STAT5B, MPL, IL11, CSNK2A1, RNF123, NTRK2, ERBB2, LMO2, SDCBP, HRAS, HNF4A, TWF1, TAB1, MEF2D, CAV1, KIF26B, PIK3CD, PAK1, MAD2L1, SMARCC1, MTOR, SIX1, PTTG1, CARM1, MAP3K5, MAPK3, RUNX1, CLCN3, DUSP10, TET1, MYD88, CCN1, EYA3, MUC4, HPGD, FGF1, IGF2BP1, RAB14, ROBO2, SERPINE1, RB1, FBXW7, IKZF4, MMP16, MAP2K1, RAP1B, NCAM1, CCKBR, SIRT7, BTG2, CCNE2, RAF1, SSX2IP, CNTFR, CAB39, CADM1, CDC42, PCTP, NFATC3, MCM5, COL1A1, MCL1, ITGB1, BUB1, BAX, ATXN1, INHBB, BTC, HIVEP1, ACVR1B, EZH2, FUT8, YY1, ADAM10, EMSY, THBS1, DKK2, KRAS, NR2C2, ARF6, NOS3, TOM1, PUM2, DDX17, GDF5, NAMPT, RRM2, DNMT3B, HDAC4, CYP24A1, MYO6, FMR1, FGFR2, POU5F1, RREB1, RCBTB1, EIF5A2, BACH1, RHOU, DUSP1, BTRC, PTPN9, CDK6, DTL, CD99, GIT1, DACT3, IRF1, HES1, SKI, TPM1, BMI1, NOS2, MDM4, GRN, FOXP3, FGFR1, ZFX, PTEN, ELAVL4
Column: Table_2.XLSX-S2-Unnamed_4
Caption: disease and COVID-19, experimentally confirmed target genes were extracted from miRTarBase (Additional file 3: **Supplementary Table S2**)  Click here for additional data file

Paper: PMC10064073
